Paper: PMC7288226
Source: Rummagene, which extracts columns of genes from supplementary tables. Genes are given as human symbols even where the study used another organism, and not in the table's order.

Column: jast-62-3-385.nxml--Target_gene_accession_number_of_NCBI
Genes (8): GAPDH, IL10, IL1B, IRF7, JUN, TLR3, TLR4, TLR7
